Source: Rummagene, which extracts columns of genes from supplementary tables. Genes are given as human symbols even where the study used another organism, and not in the table's order.

Genes (6): FLG, HPRT1, IL6, RPLP0, TGM1, TNF
Column: spectrum.01684-23.nxml--Gene
Caption: for 5 s. Primer sequences for each gene transcript investigated are provided in the **Table 1**  Primer sequences used for qPCR assaysRPLP0FLGLORTGM1HPRTIL-6IL-8TNF

Paper: PMC10581065
